Paper: PMC10173786
Source: Rummagene, which extracts columns of genes from supplementary tables. Genes are given as human symbols even where the study used another organism, and not in the table's order.

Column: main.nxml--Gene
Caption: the beta subunit of heterodimeric capping protein, and several subunits of the WAVE-2 complex (**Table 1**)  List of the genes and proteins of putative interaction partners of MTSS1 identified by BioIDMTSS1VASPACTBCYFIP1NCKAP1TUBB2BBAIAP2L1CYFIP2ACTC1TUBA4ARAPH1EPS8WASF2ENAHABI1YWHAZCAPZBMYH9YWHAGTJP2
Genes (20): ACTC1, CYFIP1, ABI1, MTSS1, VASP, EPS8, NCKAP1, TUBA4A, ENAH, TJP2, YWHAG, WASF2, TUBB2B, CYFIP2, MYH9, RAPH1, BAIAP2L1, ACTB, YWHAZ, CAPZB
